Gene lists read by software from the paper's tables and supplementary files (Rummagene). Names were converted to human gene symbols, whatever the organism studied; row order is not kept.

Genes (10): TOP2A KIF20A BUB1B CCNB1 KIF11 DLGAP5 CCNA2 BUB1 CDK1 CDC20
Column: 41598_2024_Article_83362.nxml-Table_1-Hub_gene

Paper: PMC11682246
